Paper: PMC9942825
Source: Rummagene, which extracts columns of genes from supplementary tables. Genes are given as human symbols even where the study used another organism, and not in the table's order.

Column: pnas.2209528120.sapp.pdf-2-Pg_mL
Caption: Appendix 01 (PDF)  Click here for additional data file
Genes (11): CALCA, CCL2, CCL5, CXCL10, HAVCR1, IL10, IL13, IL17A, IL5, IL6, SELP
